Paper: PMC12671062
Source: Rummagene, which extracts columns of genes from supplementary tables. Genes are given as human symbols even where the study used another organism, and not in the table's order.

Column: YRER_A_2588031_SM4256.pdf-0-Gene
Genes (9): UQCRC2 GOT1 ALDH3A1 NDUFB8 DNMT1 NFE2L1 TFB1M TFAM C2
